Gene lists read by software from the paper's tables and supplementary files (Rummagene). Names were converted to human gene symbols, whatever the organism studied; row order is not kept.

Genes (5): VEGFA, GPX1, BGLAP, SOD1, SOD2
Column: mmc1.pdf-1-Genes

Paper: PMC12596967
